Paper: PMC5803446
Gene lists read by software from the paper's tables and supplementary files (Rummagene). Names were converted to human gene symbols, whatever the organism studied; row order is not kept.

Column: NIHMS911575-supplement-1.docx-2-Supplementary_Table_3_Results_of_kinase_gene_outlier_analysis_in_ALCL11_1
Caption: ALK-positive and ALK-negative ALCLs, we performed expression profiling on 31 frozen ALCL tissue samples (**Supplementary Table 1**)
Genes (6): FRK, FLT1, INSR, TIE1, IGF1R, NTRK1
